Paper: PMC12164179
Source: Rummagene, which extracts columns of genes from supplementary tables. Genes are given as human symbols even where the study used another organism, and not in the table's order.

Column: main.nxml-Table_5-Gene_name
Genes (46): AACS, ACOT9, ADD3, AK3, ALDH7A1, AP3B1, BPHL, CAPRIN1, CDH5, CLPX, CLTC, CUL2, DIABLO, ENPP6, ERGIC1, FN1, FYCO1, GATM, GPD1L, GPX1, GRB2, HINT2, HNRNPDL, HSPA5, ITGB1BP2, KGD4, LEMD2, LGALS1, LRRC20, METAP1, MMGT1, MRPL19, MRPL43, MRPL58, NIF3L1, PBLD, PCMTD1, PPP1R3D, PRKAA2, SLIRP, SNTB1, SPAG9, SUCLG2, TMED10, TPD52L2, VDAC1
